Paper: PMC7341528
Gene lists read by software from the paper's tables and supplementary files (Rummagene). Names were converted to human gene symbols, whatever the organism studied; row order is not kept.

Column: animals-10-00926.nxml--Name
Genes (7): GAPDH, ATG7, GTF3A, PNPLA2, FAS, SREBF1, LIPE
